Paper: PMC13616185
Gene lists read by software from the paper's tables and supplementary files (Rummagene). Names were converted to human gene symbols, whatever the organism studied; row order is not kept.

Column: MCO2-7-e71018-s005.xlsx-Plvx_VprvsPlvx_deg_up-gene_id
Genes (1715): POLRMT ESRRA TMEM176A PDLIM2 GNMT SF3A2 SERTAD3 PEX39 CPNE9 TNRC18 BICRA CYBA TBC1D10C MRPL12 MROH6 SLC26A11 ESPN BGLAP CHPF2 TNFRSF4 SPATA2L TYSND1 MIB2 SLC25A22 NACC2 CTRC LIN7A GZMH KMT5C MMP25 WIZ ATF5 SLC25A45 BFSP2 RGS12 RASSF7 METRNL PLSCR2 ARID5A FGR PRR29 PALD1 SHF B3GNT4 SLC2A6 NECTIN1 MEGF8 MGAT2 MPG ZNF469 CAPN10 RAB44 CLCF1 FBP1 TNFSF9 ENDOG ITIH4 CDHR4 NOL12 INKA1 CEBPB CNPY4 DNAJB2 GPR25 KLHL26 MNMIP1 IL27RA TMEM161A TEX48 ACY3 EPHX1 HCFC1R1 BAIAP2 PHPT1 TNNT3 PSTPIP1 ANO8 NAB2 RPL28 SMAD6 SCNN1D DGKG TNFSF4 PXDN PRRT3 FAAP20 MFSD2B COL4A4 CLCN4 ARSA RELL2 PNMA8A ESRP2 CMTM2 EPHB1 CDHR5 TMEM205 ADGRD1 CAPS PILRA IFITM5 CD320 BCL9L PNOC SLC4A1 VKORC1 PHLDB1 INO80E GAS7 KLRK1 DEDD2 H1-10 CFAP73 FAM171A2 POLD4 PIGQ CCSER1 B3GALT4 MEX3D SNX8 IFITM1 SPACDR PTMS TAF1C UCN NXPH4 SH2B2 EPOP TIMM17B ZNF442 SECTM1 SLC43A2 INAFM1 LAMP3 BLK LOC102723996 CUEDC1 PLXNB1 SIRPA MATN1 ATP6V0C GDF10 RIPOR1 FAM174A SDK2 CEND1 VCAN RFNG U2AF2 ZNF559-ZNF177 UNC93B1 SHISA8 CSMD1 SACK1H ARHGEF4 G6PC3 DPYSL5 AANAT NTN5 ALOX5 RPL26 DGKQ NUDT18 SCARF2 ITPKA CYB561A3 GOLGA8K ATF7-NPFF APOBR LINGO3 ZNF696 CPTP SLC33A2 EHD3 PIM3 PELI3 SPINT2 LAG3 FAM222A CPLANE2 TMEM51 CORO1B EFR3B MICOS13 PRPF40B GHDC LTB4R2 ZDHHC24 MCHR1 MBD6 NINJ1 CD8A KCNMA1 GIGYF1 RGL2 MST1 FOXD2 ATF3 ULBP2 IRF2BP1 NEURL3 SRXN1 SLC19A1 KLC2 IFITM3 LIMK1 PDXP LILRB1 TP53INP2 SCAF1 SORCS2 PHF1 MOSPD3 CDH1 FLT3LG BRF1 CD276 DTX1 VPREB3 IL17B HCN2 TAGLN CADM4 PUSL1 FIGNL2 CIART VASP UBA52 VASN SLC22A1 C12orf57 P2RX6 RNF207 KIR2DL3 STK33 AJM1 MAST3 ADRA2B CALD1 PDGFRB ZNF80 DMWD SRPK3 RPL23A KLHL34 OGFR CXCR2 MYDGF KIRREL2 CLIC6 RGL4 DLL4 CLDND2 STAC3 FIZ1 ANKRD33B CASTOR1 MGAT3 DUSP15 ADAM11 ZNF219 PYCR3 CILP2 SDR42E2 YIPF2 CD79B ADM2 PSMB10 GMIP CLASRP SCARB1 B3GNT7 DENND1C IL1RN PLEKHH3 LSR FBRS N4BP3 LSM7 TENM2 TP53I3 SPACA6 WDR97 GGA1 BARHL1 PIN4 MBD3 EFNB1 LCE1E SCD5 RHOC ADAM28 HID1 PRR33 PLXNA1 DOK3 MVB12B TEAD2 IGSF9 HDAC11 CSF3R LRP2 FHL3 SRF SMIM29 SLC35E4 KCNH3 PRSS53 CTSD GTF2IRD2B GPR84 SRCIN1 SAXO4 IL4I1 IRF8 COX6A1 LRRC75B LIF RAVER1 GHRL NHLH1 CALCA CD40 KIFC3 LRFN1 GATA2 BPIFB1 PCP2 GAREM2 FASLG MAPK8IP3 ZSWIM4 SYK FSTL4 CRB2 BRME1 GLI1 PPP2R5B PRXL2B TOR4A NDUFA11 NKD2 TNFRSF18 PGAM4 GLS2 LRRN2 ADAMTS13 ARPIN MPL LENG9 SORBS3 CENPX MRC2 C17orf67 SLC39A13 LAD1 OSBPL6 SIPA1L3 RABEP2 FGD2 OXER1 WDR74 ABCD1 BTK ARHGDIA TRABD CD24 SRSF12 RELT ESPNL LTC4S LTBP3 LOXHD1 PDAP1 SYNGR2 MEOX1 FBXL6 ORM1 RAB5C NFKBIE CDK14 TP53I13 SBNO2 LRRC1 KCNH4 LPIN3 CROCC MARCKS SEMA6A CD1C PRRT1 REEP6 L1CAM UBALD2 ZNF837 CNR2 HTR3A BBC3 ZBTB16 PPFIA3 UQCRB TREX2 TRPM2 SARDH H3-4 GFER BCAS1 ENPP7 FOXP3 NDUFA3 NME3 SPSB3 C3orf18 H1-3 ADAM8 POLR2L ADAP2 PORCN CDK3 ETFBKMT CALML6 ZNRF1 RTL5 TMPRSS13 ZDHHC8 CEP170B TUBB2A TTLL10 SNAI3 SLC4A9 NACC1 DUSP23 TNFRSF12A ABCA7 CNTNAP1 TLDC2 CDH4 ULBP1 TMEM175 CD248 SMIM5 ITGB5 C1orf159 TMEM201 NAT14 DUSP2 LRP4 RNF103-CHMP3 SAXO3 KLHL17 ZNF581 CFD PDE1B SLC39A5 MIDN PWWP2B AEBP1 SBK1 SUOX IFNGR2 SAMD4A PTPN3 R3HDM4 PGLYRP2 ZNF516 POMC STMN3 SIPA1 EFNA4 PKMYT1 SIK1 MGLL BRICD5 CSF2RB TSPAN17 CBX6 PTGES2 ZNF296 RAP1GAP SMIM45 MAP1LC3A SCN1B ANGPTL6 CSRNP1 CBS ZDHHC18 OSBPL10 UBALD1 KLF16 FBXO44 TMEM250 TEPSIN NDN PHLDA3 C19orf18 ICAM5 ZDHHC12 NFIC AJUBA GGN WDFY4 SEMA7A IL36A TSPYL2 FGFBP3 SLC25A10 PROSER2 ZNF414 ATP5ME GOLGA6L4 NTNG2 LIAT1 GALNT14 TTC24 IGF1 SLC9A3 TRIM46 CCDC61 MAPK8IP1 CCDC88B SSBP4 HSPA12A DTX2 TLE2 COXFA4L2 TWF2 NPTXR C19orf53 IGFBP2 ZNF629 FSTL3 HBB GPR68 ISG15 CTXN1 SLCO5A1 MEF2D CDK18 FUOM DNAJC4 RTL8A C1QL1 FCRL2 DDIT4 NR4A2 CA7 KCNC1 C20orf204 MCRIP1 PLD3 MAN1C1 PMEL SAC3D1 NPDC1 ST6GALNAC4 DNAH3 TRIM41 DISP2 KCNK5 C2CD4B ROBO1 TMEM129 OR2I1 EVI5L SMARCD3 FADS3 MAP2K2 RET PRR12 DRC5 CDKN1A PLK2 ZNF683 LMF2 NOTCH4 TST NKIRAS2 ZNF576 LFNG RNF220 TMIGD2 MAMDC4 GFI1B TNK2 ARRDC1 NOXA1 PTPN14 SIGLEC12 APBA2 NRSN2 SRCAP NOTUM SAMD14 NUTM2A ATP8B1 NDOR1 IRF2BPL SLC15A3 SH2B1 NUDT22 CYP51A1 CEP131 ANO9 RABL6 IL17RC DOT1L P3H3 EEF1A2 MATK RGPD6 MRPL24 SLC5A10 SPPL2B ADAMTS10 TOX2 FAM53A WTIP HVCN1 ABTB2 RSPH9 SCX LTB PLA2G15 ANKRD24 PAK4 UNC119 MRPS34 NICOL1 CD8B2 LTBR CPNE7 DEF8 NIBAN3 CCDC197 MYH7B MISFA UQCRHL OPLAH MGRN1 SPATC1 NAGLU CCDC124 REXO1 HCK TMUB1 NUTM2D LRFN4 FCRLB SCARF1 AMDHD2 SERTAD1 BCL3 BMP1 GPT2 TMEM8B CD22 PDZD7 ZBTB42 SCN3A CARD9 CCDC24 SMPD3 GLIS2 ADTRP ATP5MF ARL2BP BAIAP2L1 NTSR1 NUTM2G RHBDF2 B3GNT8 TMEM256 APRT SLC52A2 COL6A1 CCL25 COL11A2 MUC1 KCNH2 PLCH2 SLC75A1 MYO15B RBMS3 PACSIN3 PEAK3 SOCS1 TNFSF12 CLPP SYNGR3 SRRM5 DENND6B TRIM71 ERF PPP1R15A CLEC18B NPW PTPRS DENND5B PITPNM3 PCSK4 HLX PPDPF NLRP6 SIGLEC10 MYPOP KDM6B KIR2DL1 LRRN1 RGS3 RPS6KA4 SHISA4 SZRD1 FAAP100 EDF1 LDB1 NEK8 IGSF22 PLXNB3 GYPC PHGDH KCNIP2 STPG3 FRS3 CCL22 FLT4 SETD1A TLX2 PPP1R16A CMBL KCNC3 NPIPA7 TRIM17 APC2 FOXB1 PROB1 ATG4D DRC4 TMEM141 PINLYP TCL1A CTDNEP1 HSD17B1 TELO2 SPIB LYL1 TUBB6 TYROBP ERP29 ZNF707 IZUMO4 SELENOW ZBTB48 ZNF575 HSF4 BRSK2 PTOV1 TPGS1 VAV2 ATP6V1F SNX22 MOB3B FHDC1 PIDD1 DNPH1 DDAH2 TRIM61 SRC EPN1 MPZ TESK1 SEM1 TIE1 PNPLA7 INA NAA60 MZT2B LILRB4 PRELID1 ZNF865 NKG7 SHROOM1 C1QTNF12 NCF1 MEX3B DOK2 ZNF385A LENG1 AMN ANKRD13B NDUFA1 MMP17 KLHDC7B CFAP57 FCGBP C11orf68 ALDH4A1 CD72 PSD GRHL3 LASP1 BCAR1 CLEC17A NCR2 MYH6 WDR64 HSPG2 SH3BP1 A4GALT LOC122513141 PLXNB2 KLHL29 TICAM1 STBD1 NRBP2 ZNF853 EGR2 KLK1 PER1 APBA3 PPAN KLRC1 TPRN OR4D1 SDHAF1 CABYR FCGR3A NCKAP5L MOGS PAOX TCIRG1 XCL1 LIPE TNFSF13 LAGE3 BATF3 GLDC AURKAIP1 PSENEN GPR150 CAPN15 TNFRSF13C APLP1 ANK2 KSR1 NDUFS7 MLLT1 ZBTB7A ACP5 DPF1 JMJD7-PLA2G4B FOSL1 NFKBID DTX3 BTBD18 CYP1A1 ABI3 PFDN6 FGF22 GPS2 ZFP36 GPC2 LRRK1 PITPNM1 CDH24 NUBP2 VEGFB COL18A1 GIPR AZIN2 CD19 DRAP1 GPR35 MCRIP2 STARD10 PLEKHG7 IRGM PRH1 IDO2 EMILIN1 CDPF1 SNRNP70 DUSP8 JMJD4 MXD4 RPUSD1 YJEFN3 FHIT C4B ESAM HDGFL2 WDR90 MUC6 NLGN4Y PPFIA4 ZNF579 PLEKHB1 CHTF8 NRL APOLTP CCDC106 NR4A3 ORAI3 LZTR1 GPR137 GJD3 FCGRT CCDC188 MAPRE3 XRCC3 NCR1 BLNK ARHGAP22 SHISA5 TTC34 HIC2 CHST3 RASD1 ANKRD37 RHPN1 RAMP1 FFAR1 GPR146 ACCS CDH2 NECTIN4 FAM167B FHIP2B CHAC1 UNC5CL SENP3 RBCK1 FBRSL1 FGFR3 CENPB CPT1B SSTR3 TNS3 FES ADGRA2 KAZALD1 SCRIB ARHGEF33 WNT10A SPINT1 JOSD2 WNT9A IGFLR1 POU2AF1 MXD3 HYAL2 USP18 KRT81 PCBP4 TLE5 TP53I11 ZSWIM9 NIPAL1 ELK1 TNFSF15 ANGPTL4 BCL7C EDA2R EMX1 CD82 MAP1S SLC6A9 RASA4B BCL2L1 CACNB1 PPM1J ARFRP1 KMT2B GNB3 PDCD1 TPM2 COL9A3 DYNLT4 CDC42EP1 MLF1 CCDC85B AHDC1 ZNF23 MYO15A BBLN DPPA4 INAVA CACFD1 SDK1 NECAB3 RNF224 TBC1D3D RHBDD3 ZNHIT2 PARD6A EGR3 PLCG2 ZCCHC24 IER5L MLLT6 GRIN3B XAF1 ZBED6 FDXR TMC6 ACRBP SYNPO MATN4 UAP1L1 GPD1 JUP CCDC154 HCST DNAH8 NHP2 F2RL3 MMEL1 ADORA2A CCL3L3 SYCE1L PARM1 MRPL23 HEXIM2 LZTS2 SLC39A3 ACAP3 CABLES1 SLX1B SPI1 LMF1 ASB16 FZD5 SNAPC4 FBXO24 NYNRIN FAM240C CREB3L3 SPATA18 MLF2 MAML3 PPIL6 CHKB TMEM102 SLC47A1 CALHM6 NKD1 KRABD2 ASPNAT MAPK12 TAF10 PDGFA TYMP SNPH POLR2E CCDC107 EBF4 PSMC1 CCDC102A WDR83 TRAPPC6A DACT3 WWC1 CDC42BPG CBX7 MIGA2 ENGASE LIME1 MADCAM1 LAMA3 RDH5 IRF7 ROM1 SMTNL1 CHLSN HES6 CFP PCNX3 VPS51 ARHGAP23 IFI6 RPL8 NR6A1 FKRP CST3 KCNK12 CBLN3 PDGFB BORCS6 KIFC2 ZC3H3 GPAT2 HLA-DQB2 CHRNA10 DPP7 DVL2 MISP3 STX1B PTK2 STK11 PRRG2 NUDT1 MEGF6 BCL11A MPP2 LCAT RPL41 EHBP1L1 LGALS9B MED25 SOBP ADAMTSL4 CLMP WNT5B LMNTD2 ZNF688 ADAP1 IFI27 SLC22A23 MYH7 ALDH16A1 MC5R RINL NFIX DBP KCP ST6GALNAC2 ISOC2 REX1BD FCSK UBAP1L TRMT61A PTGS1 KIF7 TCF3 WHRN CXCR5 TMA7B OCEL1 RAB24 DISP3 CXCR3 SPEG NEURL1B SUSD2 RARG GCHFR RECQL4 TXNRD3 SDSL ARFGAP1 YBX2 GPC1 SH3GL3 KNDC1 MRM1 OLFM2 SOCS3 OSGIN1 SLC68A1 CHST2 GNAO1 SPHK1 EMC10 NR4A1 KCNA1 ACBD4 SAPCD2 NAPRT MAFK DERL3 DLG4 FASTK AMH SHARPIN NTN1 MAP3K10 NUTM2E SIRT6 TMEM121 S100A1 MAGEF1 NOD2 TINCR DOHH PLEKHN1 ARVCF RAPSN POLR2I PCSK1N RIMS3 PPP1R9B DRAXIN EVA1B TXNDC5 PAQR4 DYSF RAI1 CCL17 KCNT1 PARP10 TBC1D10A PERM1 C8orf82 FAM131A BOC NUDT3 SLC38A10 TSPAN11 TLE1 FBXL18 TEKTIP1 SH3TC1 PKDREJ CDC34 POLM TEDC1 TRAF4 SIGIRR PIANP IQSEC3 CEL ZSCAN18 FA2H CHCHD10 ALDH1A2 CFAP119 ADGRL1 TSSC4 CIAO3 TAS1R3 SLX9 LMTK3 REEP2 COX6B1 CDK11A IER3 MOG CALB1 KRABD3 TBKBP1 CYB5R2 RCE1 PRKD2 CCR10 TSPOAP1 GOLGA8O ZNF787 CCL4L2 ZNF213 CXCL9 LOXL3 ZNF628 SELENOM EFNA3 COBLL1 BASP1 NEURL1 TARBP2 MORN1 THAP7 RTL8C SNAPC2 HSPB1 FOXD1 STAB1 AGRN NOP10 IGF2BP2 RARRES1 CBX8 MRPL36 MZB1 TMEM238 PNPLA2 KCNQ4 FGFRL1 KREMEN2 CXCL10 ZNF428 MPEG1 NDUFB10 EPS8L2 CIC SLC45A3 ZNF687 GRAPL CERCAM COXFA4L3 MKNK2 VEGFA D2HGDH CIMAP1B RGMA CORO7 LRRC56 CHRNG QPCT LY6G6C MGAT5B CPXM1 ADRB1 DIPK1B ATAD3A LIPG TEDC2 JDP2 STK32C ALKBH7 SPATA32 CAVIN1 INSL3 PTGIR BAD ALOX12 LENG8 INHBE ILDR1 SLC16A3 MDGA1 VWCE YBX1 KLHDC8B H2AX TMEM179 CACNA1E CHIT1 EIF3G RASSF4 TG EEF1D SOWAHD WDR81 MUC4 EPPK1 CRIP1 TSPO KIF5A SLC17A9 SLC49A3 LYPLA2 PPP1R14B MEGF11 ANTKMT PLPPR2 PRKG2 NUMBL ZNF444 CCL3 ECHDC3 STIMATE-MUSTN1 PRSS36 LYNX1 TBX21 SLC71A1 ASIP DBH SLC27A1 PPP1R3G TOMM40 NCDN CDKN2D RPL36 CDC50B LOC122526780 TRPT1 TSKS MUS81 TPCN1 COL27A1 TSPAN10 PHETA2 EIF4EBP1 TMEM115 NRGN IFI44L GPAA1 ZFHX2 RAB5IF TMEM259 TNS2 ZNF316 SELENON AKR7L MELTF S1PR4 NUDT8 EPHB4 CLDN15 CBFA2T3 NUTM2B ARPC4 BAX LYRM9 PAX5 TMEM198 ADCK2 IMMP2L GNAZ PHOSPHO1 GNG8 ADGRB2 KLK14 ZNF768 RASGRF1 NDST1 ZNF660 ZNF358 KRT17 CCDC194 POLR2J LRRC46 ZBTB7B ZNF341 PLEKHJ1 CITED4 GRTP1 ADAMTS4 IDUA ZNF524 CSF1 PCED1A DHPS FCRLA TFR2 ERFL TMEM160 ARFGEF3 JUN ARHGAP44 ILK AICDA CATSPER2 PLSCR3 TECTA CXXC5 HACL2 HAPLN3 STIMATE ACADS TMEM108 TMEM150A GSTO2 TNFRSF13B HELZ2 CD7 KCTD17 CSNK1E VASH1 B3GNT9 RSAD2 MAP2K7 SDR39U1 CLCN7 TWIST1 CCDC78 DLL1 CACNA1H OXT CAND2 XCL2 FLYWCH2 FBXO2 MVD RELB IFIT1 TSC22D4 ICAM1 GZMM SERF2 GPSM3 SLC27A3 RHOXF2 CACNA2D2 RAB3A CFL1 PLEC LGALS9 ARHGEF19 DDA1 CTU1 GADD45A ZNF608 CR2 ZBTB4 LIM2 FTH1 METRN SLC9A5 STK11IP ZBTB47 WFS1 GPIHBP1 ZNF513 SLC30A3 AP5B1 CYS1 GAA DMPK RILP DYRK1B SNRNP35 RDH12 MICALL2 PVRIG MEA1 ZMYND15 TRPV3 ETV4 SLC22A31 PKD1 JAG2 GOLGA8M TNIP3 C1R FKBP2 TNFAIP2 ARRDC4 TMEM255B TPRA1 RUSF1 SPATA3 SGSM3 MFSD12 CCDC120 FCRL6 EIF3C EMC6 FAM219A RRAD CCDC9B ABCB9 SPRED3 CLNK NR2F6 HMGA1 CRACR2B TEX22 MMP14 ELOF1 SPNS3 ZNF775 C2CD4D SIGLEC6 OLFM1 AP5Z1 ARID3A HPS6 CCDC62 CRAT FAM241B TMPRSS9 IRF5 DIRAS1 NEIL1 AOC2 DDR1 CTU2 ARHGAP33 FSCN1 YDJC GSDME SPHK2 PDLIM7 RGS16 PDF SHANK2 CYB5R3 OR10AD1 SLC26A1 SCIMP PRAG1 FBXO41 IL2RG TSHR NEURL2 CLEC1B THEM6 ST8SIA5 PDLIM1 C19orf38 PROC LOC102724428 PEA15 PPP1R12C PGGHG ARMC5 FOXP4 C19orf84 PLA2R1 RUSC2 SYT15 SYTL1 EBI3 CLIP2 SLC10A3 C19orf25 FGD6 DBN1 ASIC3 CD79A PABPN1 TGM2 PLXNA2 CLIP3 MIIP CARNS1 TFEB IFI35 MLC1 CYP4F3 MAP3K11 PIEZO2 NPAS1 ITGA7 GZMB SLC22A17 SNX21 TNS1 CIAO2B CHTF18 SEMA5A ZFPM1 HDAC10 CARMIL2 NFKB2 NTRK1 HLA-DMB DBNDD1 CSNK1G2 HIC1 CRTC1 CTSW HLA-F ABCB6 POU5F1 LIMD2 RALGDS GPRC5C RHOT2 ZNF598 CNOT12 FBXL19 SAMD10 RPS25 PILRB FCRL5 KIR3DL1 TCEAL3 DNM1 DECR2 RASAL1 TIGD5 RNF166 FZD1 ZNF512B SERINC2 PAGR1 OAF RPS6KA2 BACC1 ZC3H12A TTYH3 EIF6 ANKRD16 TMEM54 WFIKKN1 PRRC2A RAC3 MX1 P2RX1 SPNS1 ACSBG2 TRAPPC14 PNKP NME4 CCDC17 SLC2A8 BLOC1S1 CCDC159 RBKS RBM42 FBLN7 CD52 LTA VMO1 FBF1 LHB HLA-DQB1 TGFBR3L CDKN1C NEXMIF MRPS12 SCAND1 IGFBP6 SELENOH LOC112694756 ZMIZ2 CYSRT1 HOXB9 TAMALIN CCDC9 RTKN GLIS3 FCRL4 PYGL CGNL1 SLC29A3 CRYGN IQCH ZGPAT IER5 ROGDI SLC7A5 BCL6B COL9A2 PPP1R37

Column: MCO2-7-e71018-s005.xlsx-Plvx_VprvsPlvx_deg_up-gene_name
Genes (1724): LAGE3 MICALL2 MLF1 TYMP PTGES2 SDR39U1 MGRN1 DTX2 RDH5 CDKN1C KLHDC7B POLRMT ISG15 CRTC1 C19orf18 LENG1 SOCS3 TNFAIP2 CCDC124 TENM2 POLD4 BARHL1 WDR81 DUSP15 IGFLR1 MT-CO3 SLC26A11 C1QTNF12 L1CAM LTBP3 SBNO2 TEPSIN CACFD1 CENPB TECTA DYSF APOBR NEURL1B RGS12 BCL3 TAGLN ZNF581 IFNGR2 CCR10 NPW SERINC2 AKR7L SLC75A1 MPZ MISFA NDUFS7 ALDH1A2 NKIRAS2 NIBAN3 CCDC120 NPEPL1 CDHR4 FAAP20 IL1RN PXDN ZNF358 SYTL1 PEX39 ATAD3A CACNB1 SLC25A22 IRF2BPL PTPN3 GADD45A SCARF1 NIPAL1 CHCHD10 SEMA6A BRSK2 STARD10 SPATA32 MAP2K7 PRRT1 MAPRE3 BBLN TLE2 PIN4 SIGLEC6 ZBED6 ADCK2 VASH1 PPM1J KCNC3 RGL2 HIC2 MATN1 ISOC2 AOC2 MBD6 LRP2 PLSCR2 KSR1 TNS2 PRRG2 SNAPC2 FIGNL2 PRRC2A PEAK3 TLE1 TNFSF9 TMEM161A DBNDD1 DENND6B NCR2 PRPF40B UBALD2 CLPP ANGPTL6 CARMIL2 SDR42E2 CD248 TRAPPC6A FBXL18 LENG8 VEGFA CD79A FGD6 MFSD2B DNPH1 YJEFN3 SLC22A23 CHTF8 ATF3 FCSK CERCAM LY6G6C ANKRD33B EHBP1L1 SH3BP1 APC2 FBP1 SPINT1 CA7 FDXR PDLIM7 ZNF660 SIPA1 TMEM250 FBXO2 FFAR1 DOT1L SPINT2 SDK1 IL2RG NR6A1 DYNLT4 EPN1 C2CD4B BMP1 IL36A TPM2 ARPC4 SCX EVA1B CCDC88B MRPL24 NAA60 NRBP2 EGR2 NECTIN1 ADORA2A BORCS6 C19orf38 LCE1E RILP JUN GLI1 PKD1 P2RX1 IER5L TNFRSF12A CLNK TMEM115 SNRNP35 MPEG1 RAB3A MEGF11 ZBTB47 PDGFRB DLG4 GGN COBLL1 PHLDA3 RGPD6 HVCN1 CPT1B EFNA4 ZNF524 TMEM129 A4GALT EFNB1 TELO2 RPL36 BLNK C2CD4D CR2 XRCC3 YBX1 CDC34 PLXNB2 SELENOM GZMH CHST3 ARRDC4 MEGF6 ST6GALNAC2 ZNF629 TLX2 ARMC5 SPIB EDF1 UBA52 WDFY4 RPS6KA4 RPS6KA2 DMWD SIGIRR SLC19A1 MYH7 METRN RASGRF1 G6PC3 RHPN1 FBXO44 MCRIP2 HMGA1 TRPM2 CCDC197 EMC10 FBXL19 SCNN1D C19orf53 KIFC3 PNMA8A NCDN LAMP3 YDJC SCIMP YIPF2 ADAMTSL4 KLF16 HLX COL9A2 ZNF683 ITIH4 NR4A1 BCL6B MOB3B MCRIP1 MAP2K2 MMEL1 TSPOAP1 TMPRSS13 TSPYL2 COXFA4L3 BAIAP2 FES ADAMTS10 AP5Z1 ADM2 SLC38A10 SPHK1 SHF HACL2 CYP4F3 ADAMTS13 IFI6 MAFK INAFM1 OAF RELL2 PLA2G15 VKORC1 ADAM11 NTRK1 C1R HPS6 TNS1 LRRN2 MYPOP NUTM2B CLIP3 CREB3L3 CNR2 ITPKA HTR3A KCNC1 CRACR2B ZDHHC12 EFR3B NTN5 TINCR SNAI3 NOTUM SYNGR3 NUDT1 FAM222A MXD4 ARFGEF3 LAD1 KCNK12 CBX7 MT-ATP6 HCK CAPS HFE IDO2 ACBD4 GFER ANKRD24 CLEC1B FAM174A DNAJC4 CRIP1 RARRES1 NFKBID IRF7 SLC27A3 CSF1 PROC CENPX NHLH1 PCSK4 SLC71A1 LILRB4 SCN1B CACNA2D2 TMEM8B FCRL6 MAP1LC3A LMF1 CPTP R3HDM4 CTSD SSBP4 BCL11A NEXMIF OR4D1 TRIM41 DDAH2 TMEM141 SAXO4 NUBP2 ALOX12 SERTAD3 EMC6 KCNH4 AMDHD2 RPL23A MAN1C1 TBX21 NRSN2 EPHB1 C19orf84 ZNF575 CSF2RB SPPL2B SRPK3 CD52 ZBTB7A ANKRD13B TMEM255B CCDC194 IER3 SMIM45 FOXD1 STK33 RSPH9 FAM131A CCDC61 TOR4A SH2B1 EGR3 BCL9L NPDC1 CLEC17A KIRREL2 LRRC46 MYH7B ATP6V0C LMNTD2 SRSF12 BTK PLEKHB1 ALDH4A1 RNF207 TMEM238 LMTK3 TMEM259 CIMAP1B N4BP3 PLXNB3 FAM53A NEURL1 FHIP2B TSSC4 ZBTB16 MT-ND4 WDR97 NUTM2E ATG4D SNPH LYRM9 TMIGD2 HDAC11 MOG SLC49A3 SPHK2 ADAM28 GPR25 CNPY4 FLYWCH2 PMEL KCNIP2 GFI1B FHDC1 ARRDC1 PLEKHJ1 SZRD1 CCDC17 TMEM175 FCGR3A VCAN PLEKHG7 GOLGA8K CASTOR1 ZNF428 SERF2 ZNF707 EPHX1 SCAND1 C17orf67 IL17B LAMA3 MAST3 OSBPL6 ZNF787 RHOT2 COL9A3 PNOC F2RL3 SLC15A3 MIIP CCDC188 PCED1A NRL RIMS3 SORCS2 DPPA4 NOXA1 LTBR ABCB6 SCO2 NEURL2 CCDC9 MAPK8IP3 CEND1 THAP7 UNC119 ACTL10 IGFBP6 SLC52A2 GGA1 THEM6 ZNF688 ZNF316 SOWAHD SMIM5 SIPA1L3 MYO15B FLT4 HID1 ZBTB7B RHBDD3 CD1C MT-ND6 GHRL RSAD2 TSKS CTRC PAOX STIMATE-MUSTN1 UBALD1 UQCRB NACC2 TRPT1 KLRC1 GMIP TLDC2 PLEC TP53I11 DGKQ SUSD2 CHST2 SPNS3 PRKD2 TSPAN10 RPL28 CEBPB PITPNM1 MT-ND3 C3orf18 PGGHG TAF10 CABLES1 RASD1 PIGQ MRPL12 STIMATE ZDHHC8 BTBD18 NRGN WNT9A CATSPER2 SLC22A31 BAX LOXHD1 SRF PDAP1 TTYH3 ILK ZNF444 ZNF469 LTA EFNA3 WFIKKN1 LIPG RELT MDGA1 CDH1 PHF1 CXCR2 ZBTB42 ZNF414 CPNE7 CCL4L2 CXCR3 CD320 GPR68 SYT15 EMX1 OCEL1 NAGLU ZNF559-ZNF177 GPD1 ZGPAT B3GNT7 BLK CTSW GOLGA8O IFI35 WDR83 TMEM150A ASIP SYK TP53I13 ZNF598 PRH1 PTPN14 GOLGA6L4 COXFA4L2 RPL41 CXCL10 NTSR1 BASP1 CFD TST REXO1 MCHR1 MRPL23 MRM1 DERL3 CAPN10 ZNF696 PPP1R12C PLPPR2 SCARB1 KLK14 NCR1 NFKBIE EPS8L2 PPFIA4 SLCO5A1 COL4A4 FASTK MST1 TMEM201 SPRED3 SPATA18 H3-4 BLOC1S1 CYS1 PCP2 DEF8 MBD3 UQCRHL FBXL6 FSCN1 KCNT1 CDC42EP1 CBS TMEM102 LDB1 BRICD5 RGS3 DPYSL5 JAG2 KLHL34 TEX22 CCDC24 RPL26 TEDC2 EHD3 ASB16 TMEM51 CPLANE2 MRPL36 MXD3 PHETA2 C1QL1 SELENOW RTL8C SPACDR IER5 JOSD2 LZTR1 JUP PLXNB1 CIART LIM2 POLR2I PTGS1 KRABD3 LIN7A ARVCF CXCL9 MISP3 TEAD2 CNTNAP1 SLC22A1 DLL1 USP18 TEDC1 CD24 SLC22A17 RAB5C PTPRS AICDA KDM6B LIMK1 U2AF2 LRRN1 STBD1 ADAMTS4 PLSCR3 TARBP2 INKA1 FGFBP3 DRC4 SH3GL3 BCL2L1 CD8B2 MMP14 MZT2B FSTL3 PRR33 S100A1 S1PR4 ADRB1 SAMD10 SLC39A5 NPIPA7 DBH FGD2 CALD1 MEA1 MVD KLHL29 WDR74 XCL1 PIM3 RUSF1 KIF7 TMEM179 JMJD7-PLA2G4B TMEM108 SLX1B ZNF768 ACCS DBP NKG7 PVRIG PLEKHH3 TTLL10 MLLT6 TIMM17B CLEC18B TCEAL3 RPS25 ZNF853 SGSM3 SLC35E4 WDR64 GCHFR ARHGEF4 ARSA CFP C8orf82 DHPS PRKG2 SYCE1L ERP29 SLC39A3 OLFM1 SPI1 ZNF219 CALHM6 TMEM256 GAS7 NR2F6 IL4I1 RDH12 LYNX1 PTMS TFR2 LTC4S ESPN MELTF ASPNAT CBX8 SYNGR2 MRPS12 PGAM4 MMP17 PSENEN KNDC1 AHDC1 SACK1H RET NFIX WNT5B KLHDC8B IMMP2L IFITM3 CRAT CSNK1E TBC1D3D ABTB2 LINGO3 PTGIR FRS3 CRB2 TSC22D4 RASSF7 NECTIN4 P3H3 STK11 PDF TFEB KLRK1 CCDC159 CABYR SLC2A8 MICOS13 FUOM FZD5 SCRIB SLC26A1 CXXC5 NME4 DNAH8 PRR12 PSD SECTM1 ZNF576 IRF2BP1 KCNA1 SETD1A FOXD2 GSDME PRRT3 GRIN3B GAA SHISA8 CCDC154 TNFSF15 VMO1 DDA1 CALCA IQCH MOGS ADGRB2 ZNF775 ARHGAP33 NOP10 ARFRP1 GPRC5C IFI27 TRAF4 SAC3D1 TNFRSF4 TRIM71 MYO15A GPSM3 LENG9 TNNT3 RCE1 RTKN EPPK1 PPP1R3G CACNA1H FOSL1 ZNF608 ZNF213 PSMC1 OR10AD1 CYB561A3 PILRA AMH ZBTB48 NBL1 FCRLB MNMIP1 SMAD6 SELENON ENDOG DEDD2 GPIHBP1 MT-ND5 TOX2 CFAP57 LYL1 C4B CLCN7 MUC4 TTC34 GPT2 EIF3C IRF8 ADGRL1 FA2H CLCF1 SPATC1 ARID5A ZSCAN18 BATF3 SPACA6 LOXL3 VPS51 NLGN4Y TOMM40 ARID3A HDGFL2 INHBE RBM42 NUTM2D RALGDS TNFRSF13C AURKAIP1 VASN PACSIN3 SMPD3 FCGRT KCNH3 ZBTB4 JDP2 CDKN2D ARHGAP44 EIF3G SHISA4 MGAT3 GYPC ROM1 ITGB5 ABI3 PAX5 LTB MFSD12 CLDND2 RASA4B ZDHHC24 CDK14 SCD5 PROSER2 GPC2 MED25 CCL3 PLCG2 TCIRG1 LRP4 PPP1R14B GRAPL DISP3 SLC5A10 NEK8 ZNF442 POU2AF1 RASAL1 CDK18 FGFR3 SF3A2 TIE1 TPRN RBCK1 UNC93B1 CDH4 HSD17B1 DOK3 C11orf68 WHRN NPIPB3 TSPO C19orf25 PLA2R1 CCDC78 GNAO1 PWWP2B SLC29A3 BFSP2 RUSC2 PRSS53 MT-CO2 KLK1 MKNK2 EVI5L TMPRSS9 MORN1 CCDC102A LSR SARDH TNK2 ZNF579 MT-ND2 PITPNM3 RGMA IGSF22 CHIT1 CIC GLDC CADM4 ARHGAP22 CEL TEX48 GAREM2 FBLN7 LIMD2 GPR35 ENGASE SHANK2 RAB24 SNRNP70 TSPAN11 PAQR4 ABCD1 NAPRT PPAN GJD3 BBC3 POLM PKMYT1 FOXB1 MRC2 MVB12B CROCC EPOP CCL25 IFIT1 ICAM5 TCL1A GPR146 DMPK GPR150 SSTR3 SLC33A2 BACC1 AEBP1 SPSB3 CFAP73 FKBP2 HDAC10 PIEZO2 HES6 SPEG TUBB6 MATK WFS1 HSPB1 NOD2 TAS1R3 CCDC85B CD8A TRABD FGF22 PRSS36 FHIT CHPF2 QPCT RHOC FLT3LG DECR2 NEURL3 LPIN3 PGLYRP2 LGALS9 RINL ATP5ME SRRM5 BPIFB1 ZCCHC24 CLASRP WNT10A ZFPM1 POLR2L CILP2 KREMEN2 DDIT4 RABEP2 GSTO2 NKD2 CTXN1 ZSWIM9 ZNF80 ACP5 CCDC62 YBX2 FAM241B LHB SRCIN1 HAPLN3 SLC2A6 CCL22 KLHL17 NDUFA3 LOC102723407 MROH6 SUOX BCAS1 WIZ SLC30A3 MAP3K10 RHOXF2 NINJ1 MATN4 HLA-DMB FADS3 SHARPIN PAXX PRXL2B ADAP2 CYB5R3 B3GNT9 PLCH2 ROBO1 TNS3 MT-CYB ATF5 TTC24 TMEM198 SLC4A1 GIGYF1 SNAPC4 SAPCD2 TNFRSF18 SLC10A3 SDSL BCL7C GNG8 REEP2 ULBP1 MEOX1 ADRA2B ESRP2 CCSER1 TMC6 ZDHHC18 HLA-DQB1 CYP1A1 ARHGEF33 MUC6 TRIM46 CFL1 RAB5IF DENND5B ZNF23 NUMBL BICRA MEF2D NHP2 RHBDF2 PINLYP AJM1 SMIM29 MRPS34 CCL17 ZSWIM4 SH3TC1 IQSEC3 JMJD4 LCAT SLC68A1 IGFBP2 SPNS1 BCAR1 LIF ZMIZ2 ZNF865 PCNX3 TMEM176A ST8SIA5 FOXP3 CALB1 CLIP2 SNX22 CD22 NAB2 CST3 PDGFB UAP1L1 SRCAP MPG SDHAF1 PFDN6 LIAT1 ANO8 PAK4 PUSL1 FCRL5 FBXO41 FAM171A2 FCRL4 GRHL3 ULBP2 HCST VEGFB MGAT2 REEP6 MAPK8IP1 PDE1B OGFR RNF224 KIR2DL1 CMBL OXT IFITM5 FIZ1 APLP1 CD82 COL18A1 DRAP1 HCN2 PAGR1 SLC17A9 STMN3 VPREB3 B3GALT4 APRT ADAP1 KIFC2 DTX1 EIF6 DISP2 KIR3DL1 AZIN2 NECAB3 ATP8B1 NUTM2G PKDREJ RASSF4 HLA-DQB2 NDOR1 RIPOR1 LFNG FBXO24 ARL2BP PPP1R37 TAMALIN PPIL6 ALDH16A1 IZUMO4 SBK1 CACNA1E ZNF341 SEMA7A CSMD1 MX1 MAML3 ESRRA LIPE RAC3 SDK2 PLD3 PILRB TNFSF4 INAVA CEP131 ERF SLC6A9 SLC4A9 TMEM205 TPGS1 H1-10 DVL2 DPF1 CHTF18 ZNHIT2 CORO1B PHPT1 RAPSN PELI3 RARG PDGFA CHRNG PDLIM1 NYNRIN MYH6 CTDNEP1 UNC5CL PLXNA2 C20orf204 GNMT MGAT5B CDC42BPG RAMP1 FHL3 B3GNT4 CD40 ARHGEF19 FAAP100 COL11A2 OXER1 ABCB9 ANTKMT SCARF2 POU5F1 CIAO3 ZMYND15 TRIM17 TBC1D10C ICAM1 SIK1 LRRC75B SORBS3 POMC SYNPO NUDT3 CCDC106 KCNMA1 GPC1 CD79B GLIS3 CNOT12 TPCN1 CEP170B SAMD4A TG NUDT8 DIRAS1 KIF5A MAGEF1 COL27A1 ZNF516 CLCN4 SLC25A45 NDUFB10 AMN IL27RA CALML6 PIANP CSNK1G2 ANKRD37 NOTCH4 KMT5C ARHGDIA FZD1 NUDT18 OSGIN1 NDST1 ZC3H12A CTU2 SMARCD3 STX1B DACT3 FBRS MEGF8 ADTRP GIPR PARP10 LRFN4 TSHR OSBPL10 ELOF1 CGNL1 ABCA7 ZNF628 PORCN NUDT22 CAPN15 RBKS SCAF1 PABPN1 UBAP1L WTIP CDK11A CSF3R HELZ2 FAM219A MEX3D GLS2 CDH2 MADCAM1 RTL5 KLHL26 PDCD1 LTB4R2 BAD ECHDC3 NEIL1 RRAD ZNF296 PRAG1 PALD1 CYB5R2 NTN1 PPP1R9B LSM7 TRIM61 PRR29 NDN CBLN3 NFKB2 TP53I3 FCRLA RGL4 RGS16 LRRK1 TESK1 GALNT14 HOXB9 KCNK5 METRNL ZNF513 MARCKS FAM167B ITGA7 CORO7 TRAPPC14 WWC1 PLEKHN1 CD7 NKD1 MPP2 PNKP SHROOM1 C12orf57 BRME1 MIB2 DLL4 CLDN15 AGRN ACY3 SLC39A13 LILRB1 CDKN1A CYP51A1 RECQL4 CXCR5 RAB44 NDUFA11 FCRL2 ILDR1 BRF1 DBN1 TNFSF12 BAIAP2L1 DPP7 SEM1 TEKTIP1 CPXM1 SEMA5A TUBB2A HIC1 MAP3K11 TNFRSF13B PYCR3 PNPLA7 SHISA5 UCN STK32C HSPA12A MLLT1 CFAP119 PPP1R16A GPR84 OPLAH CARNS1 XCL2 TPRA1 MC5R ZNF385A LAG3 CCDC107 FCGBP NOL12 SRXN1 KAZALD1 SOCS1 F8A2 ESPNL BGLAP H2AX PPFIA3 TWIST1 TMEM160 EBF4 GNAZ ZFP36 FOXP4 IRGM ATP6V1F PPDPF RAP1GAP INO80E TWF2 FTH1 GPR137 MIDN RAI1 SLC9A3 NICOL1 ROGDI MT-ND1 STK11IP COX6A1 TREX2 EBI3 C1orf159 RBMS3 KRT17 VAV2 PSMB10 ADAM8 TRMT61A KRT81 NUTM2A IRF5 SH2B2 ORAI3 GTF2IRD2B SLX9 HEXIM2 ENPP7 KIR2DL3 EMILIN1 KRABD2 LRRC56 PSTPIP1 LZTS2 SLC25A10 SIRPA OR2I1 MAP1S PTK2 P2RX6 GOLGA8M IDUA ACAP3 RNF220 HSPG2 PLK2 RAVER1 MZB1 ZNRF1 SAMD14 REX1BD H1-3 NR4A3 IGF1 RFNG NXPH4 WDR90 SIGLEC10 CARD9 SIRT6 FBRSL1 TMUB1 NLRP6 PARD6A KCNQ4 SLC27A1 IFI44L ATP5MF DRC5 ORM1 SLC47A1 TNIP3 TP53INP2 PNPLA2 CUEDC1 DUSP8 TLE5 HSF4 DUSP23 SNX8 VASP FGR SENP3 CDH24 ZFHX2 SMTNL1 EEF1D EDA2R LIME1 SLC43A2 ACSBG2 PIDD1 FKRP PARM1 SCN3A TNRC18 CDPF1 FGFRL1 MLF2 STAC3 NCF1 MLC1 ASIC3 NFIC TICAM1 CAND2 CSRNP1 MIGA2 NPAS1 BOC D2HGDH CD276 PYGL MUC1 RABL6 HYAL2 HBB CBFA2T3 PDZD7 MGLL CHKB NTNG2 COX6B1 AANAT SPATA2L GZMM HCFC1R1 PDXP DTX3 ADGRA2 COL6A1 APBA2 NME3 SRC CDK3 ANGPTL4 DRAXIN ELK1 TBC1D10A PCBP4 PHLDB1 CCDC9B SPATA3 PRELID1 GLIS2 TYROBP PHOSPHO1 DOK2 PROB1 PDLIM2 PERM1 CMTM2 DDR1 ETFBKMT OLFM2 KMT2B FASLG GDF10 DGKG DOHH SIGLEC12 CLIC6 VWCE MYL12BP2 CCL3L1 KCP GZMB IL17RC POLR2E CDC50B IGF2BP2 ANK2 TMEM121 ALKBH7 TMEM54 SOBP APBA3 GATA2 KLC2 ANO9 STAB1 SERTAD1 TIGD5 CPNE9 PHGDH CDHR5 MPL POLR2J TCF3 HLA-F CHAC1 KCNH2 RPL8 SELENOH DNAJB2 EEF1A2 PCSK1N ESAM INSL3 DYRK1B LYPLA2 ALOX5 GNB3 SNX21 ARPIN RTL8A TAF1C RELB ARHGAP23 ETV4 CTU1 ZNF687 PPP2R5B KCTD17 MUS81 TXNDC5 TGFBR3L TBKBP1 PLXNA1 STPG3 PPP1R15A DNAH3 CBX6 PTOV1 ST6GALNAC4 AJUBA DENND1C SLC9A5 B3GNT8 ANKRD16 IFITM1 CITED4 CYBA NR4A2 FBF1 CLMP LMF2 MOSPD3 ZNF512B DIPK1B AP5B1 ACADS CYSRT1 LRFN1 ADGRD1 TGM2 NPTXR ZNF837 EPHB4 GPS2 XAF1 SLC45A3 MYDGF MMP25 CAVIN1 NAT14 RNF103-CHMP3 NDUFA1 SLC7A5 FSTL4 TXNRD3 NPBWR1 DUSP2 INA ACRBP LRRC1 MAMDC4 RNF166 IGSF9 PEA15 MAPK12 GPAA1 NACC1 GHDC PER1 TRPV3 TNFSF13 ARFGAP1 CD19 CHLSN CRYGN DNM1 ZC3H3 EIF4EBP1 TSPAN17 LGALS9B GRTP1 CHRNA10 TYSND1 CD72 CIAO2B SLC16A3 LASP1 RPUSD1 MEX3B NCKAP5L

Column: MCO2-7-e71018-s005.xlsx-Vpr-GFPnvs_Vpr-GFPn-deg_up-gene_id
Genes (330): FCGR3A TCL1A DSG2 IER5L FXYD2 GNAZ ERLN COL4A4 NFATC4 FAM171B FAM131C MPEG1 TMOD1 SYNPO LRRK1 PLD4 BEGAIN APOBEC2 PLCG2 OBSL1 KLRC1 CNNM1 FCER1A EBF1 PTK2 FSD2 TNFRSF17 ASB12 IHO1 PHACTR1 CLEC17A ABCB4 TLR7 SNX22 LARGE1 DCBLD2 HLX PTPRG AKAP6 PAX5 BEST1 NDST1 CDC42EP1 LYN VWA3B ZNF443 NFE2 CLNK TSPAN13 RAB31 GLYATL1B DOK3 ZBTB47 CYP3A7 IFI44L BEND5 TLR10 DACT1 FCRLA RIMKLA ANGPTL1 GLYATL1 ACY3 LYPD5 PAQR7 ARHGAP22 TNS3 DHH DNAH8 XCL2 BANK1 THSD1 ENTPD1 MEF2C ZNF418 SCIMP CR2 TEC ZNF311 PHLDB1 GZMB TYROBP NUDT12 CD180 NR5A2 STYK1 HCK ATP8B4 BTK PNOC PIK3AP1 SPATA45 NCF1 PDGFD TCF4 KLRD1 CDH13 THNSL2 PRAP1 PTPRO CALHM3 ZNF774 RAB44 TAS2R30 C1orf105 DPPA4 RGS18 HBB SMIM17 CENPS-CORT PIP5KL1 HBD LANCL3 PLA2G2C DAAM2 RUBCNL SERINC2 CELSR1 OR10AD1 CCL3L3 COL10A1 FCRL1 FGD2 TMCC3 SEC14L3 CD83 ZNF66 ERFE CD40 PCSK6 CSF2RB SIGLEC9 MAP10 FKBP1B PTGER3 AK7 SPP1 CXCL9 RASGRP3 MS4A1 TEX48 CFAP119 REPS2 SMPDL3A RGS16 KCNH8 SIRPD ZNF572 JCHAIN RALGPS2 NETO1 SLC16A14 CHRNA7 PHLDA2 CD36 IGSF3 GOLGA8R DOCK6 MTUS2 BTNL9 ROR1 EBI3 CFAP20DC PTGS1 BLNK FCRL5 SYK DBNDD1 STARD6 REEP1 TBC1D12 COBLL1 SLC10A5 CD24 HSPA4L FGR MOXD1 LYNX1 IFIT1 CDH3 IRF8 TEX9 CDKL4 SNAI1 TBC1D9 LY86 PTAFR FAM156A MX1 PDGFRB KLRC3 QPCT NFASC SIGLEC7 ZNF711 MS4A14 ST6GALNAC3 GOLGA8T IL17F CXCR5 VPREB3 GPNMB LMO2 GLYATL2 TRIO FEZ1 HLA-DQA1 CPNE5 BHLHE41 KLRC2 UGT8 SLC26A4 ENPP5 HINT2 CNR2 SCN3A RHBDL3 DNAI1 BACE2 CR1 SPINK2 HGF STK33 APBB2 HDC KLK1 LIN7A SPTA1 FCGR2B MMP17 BMP6 GPR153 TMEM132A MARCKS CPED1 TECTA ANGPT4 XCL1 KCNMB3 ZNF660 PTGIS BLK TFEC AMOTL1 ADAMTS7 LOXL4 PRKAR2B PRRG4 KCNMB1 CHST15 CACNA1E PRELID2 FCRL4 COL15A1 SLC49A3 FCRL3 GAPT SLC22A15 ADAM28 MACROD2 BEND4 CPXM1 HTR3A ITGB3 SAMD4A VCAM1 CCNJL EIF4EBP3 EDA2R PIGR HLA-DQB1 HAAO MMRN1 AKR7A3 CNR1 DRAXIN HCAR2 FCRL2 RSAD2 GK3 CD22 PTPN14 KCNN3 MAPT SCD5 CXXC5 CCDC183 GAS7 SYBU HMCN1 ZNF501 RNF112 PCDH9 LRRK2 P2RX1 RAPGEF3 WDFY4 MINDY4 IGF2BP2 SOX5 FABP3 PCDHGB3 MEST CRISPLD1 TDRD1 GLIS3 LPIN3 FRK NOTCH4 CDK14 ST8SIA5 SLC6A8 DLC1 CYBB CGN PXDN IL5 EIF3CL LOXL3 CD19 COCH CUEDC1 LHFPL2 BCL11A FLT3 GPR82 CBS DLL1 IL10 ADD2

Column: MCO2-7-e71018-s005.xlsx-Vpr-GFPnvs_Vpr-GFPn-deg_up-gene_name
Genes (335): FCRL4 PRELID2 CD180 NUDT12 CUEDC1 BHLHE41 HBD RGS18 ST8SIA5 ATP8B4 CFAP20DC COBLL1 CACNA1E BEGAIN AMOTL1 VPREB3 ZNF311 IFI44L PHLDA2 WDFY4 PTPN14 STK33 GK3 GLIS3 PTK2 ERLN TMCC3 NOTCH4 TSPAN13 CD24 ZNF660 KLRC3 MAP10 IGSF3 PCDHGB3 CNR2 ROR1 PCSK6 HMCN1 DACT1 THNSL2 BEND5 LIN7A FEZ1 SYK PRAP1 KLHL23 SOX5 ZNF572 RAPGEF3 CPED1 GPNMB TBC1D9 MTUS2 LARGE1 KLK1 HINT2 ARHGAP22 LMO2 JCHAIN COCH IL17F ZNF711 PNOC SERINC2 MS4A14 FLT3 AK7 FAM156A GOLGA8T CD22 XCL1 PTGS1 IGF2BP2 CSF2RB SLC10A5 NFATC4 PRKAR2B LOXL4 MEF2C BEST1 SPTA1 HLA-DQB1 DOK3 SYNPO FCGR2B REPS2 LOC102723407 SPP1 SAMD4A REEP1 FCRL3 PTPRO EBI3 ANGPT4 CENPS-CORT HTR3A RALGPS2 MX1 PIK3AP1 ENTPD1 FCER1A AKR7A3 IER5L LYNX1 EIF4EBP3 ABCB4 DBNDD1 PLA2G2C CPXM1 DLL1 SIRPD DSG2 VWA3B TRIO RGS16 ST6GALNAC3 STARD6 OBSL1 PTPRG ZNF443 CDC42EP1 HLA-DQA1 CNR1 ANGPTL1 SCD5 ITGB3 CDKL4 HSPA4L NDST1 QPCT TMOD1 HGF GLYATL1 MPEG1 IL5 ZNF774 RUBCNL CLEC17A LRRK1 CD19 CLNK SIGLEC7 LY86 FABP3 CPNE5 UGT8 NFE2 CHRNA7 BLK IFIT1 FAM131C PHLDB1 SLC6A8 LOXL3 TEC BCL11A IL10 APOBEC2 RASGRP3 CD83 CD36 CDH3 PLD4 ADAMTS7 KCNH8 IRF8 PRRG4 SLC16A14 SLC26A4 CCNJL TEX48 PIP5KL1 CFAP119 SMPDL3A CYBB PXDN COL10A1 CXXC5 TBC1D12 MS4A1 DPPA4 HM13 MEST BEND4 PTGER3 PTGIS ADAM28 FSD2 STYK1 LRRK2 PTAFR GZMB SPINK2 EBF1 ADD2 TFEC CBS LHFPL2 LYN RNF112 DOCK6 MOXD1 NR5A2 TLR7 SCIMP RAB31 FCRL2 DAAM2 CRISPLD1 SCN3A C1orf105 FGR TMEM132A RSAD2 HLX PDGFD TNFRSF17 FKBP1B CR2 TECTA LPIN3 HAAO ASB12 PDGFRB SNAI1 TCL1A CYP3A7 VCAM1 BANK1 SNX22 CGN MAPT MINDY4 ZNF418 SYBU TYROBP KCNN3 FCGR3A ATXN7 PIGR TNS3 FCRLA BACE2 TEX9 DNAH8 CCL3L1 NCF1 GPR82 GLYATL1B AKAP6 ENPP5 FCGR2C DCBLD2 CHST15 FCRL1 ZNF501 IHO1 DRAXIN PAQR7 CDH13 FCRL5 DNAI1 KCNMB3 PHACTR1 TDRD1 BTNL9 CELSR1 GNAZ HBB CD40 COL15A1 HDC ERFE CALHM3 MMP17 GAS7 GPR153 LANCL3 CCDC183 RHBDL3 BMP6 TCF4 RAB44 ACY3 DHH TAS2R30 XCL2 TLR10 SMIM17 FAM171B SEC14L3 KLRD1 COL4A4 APBB2 ZNF66 LYPD5 FXYD2 MARCKS FGD2 CXCR5 KLRC2 SIGLEC9 SLC49A3 ZBTB47 GAPT EIF3CL NFASC MMRN1 PLCG2 SLC22A15 PAX5 PCDH9 FRK GLYATL2 CR1 KCNMB1 MACROD2 HCAR2 NETO1 P2RX1 DLC1 CXCL9 OR10AD1 BLNK THSD1 CDK14 KLRC1 RIMKLA BTK GOLGA8R SPATA45 HCK CNNM1 EDA2R
